Gene lists read by software from the paper's tables and supplementary files (Rummagene). Names were converted to human gene symbols, whatever the organism studied; row order is not kept.

Genes (16): ARNT CTSS ELAVL4 FLT1 FLT4 FOXI1 HIF1A HIF3A IFI44 KDR LY75 MAPT MIGA1 PTGFR VEGFA VEGFC
Column: 1753-6561-5-S9-S33.nxml--Gene
Caption: Table **4**  Type I error and power at α = 5% by gene in family data setNoncausal genes: type I errorPTGFRIFI44FAM73AMAPTCTSSFOXI1LY75Causal genes: powerARNTELAVL4FLT1FLT4HIF1AHIF3AKDRVEGFAVEGFC

Paper: PMC3287869
